Paper: PMC10665440
Source: Rummagene, which extracts columns of genes from supplementary tables. Genes are given as human symbols even where the study used another organism, and not in the table's order.

Column: 41598_2023_47997_MOESM2_ESM.xlsx-Functional_enrichment-Unnamed_12; 41598_2023_47997_MOESM2_ESM.xlsx-Functional_enrichment-Unnamed_14
Caption: We performed mRNASeq analysis of LHFPL3-A**S2**  Supplementary Information 2
Genes (107): ABCA3 ABCC9 ABCD3 AGT ANK3 ANO9 ANXA9 ARPC1B ATP5MF ATP5PO ATP6V0B BMP4 BMP7 BSG CAV2 CCDC51 CHCHD4 CLDN4 COX6A1 COX6C CTNNB1 CYC1 DAG1 ETV5 FGFR1 FLOT2 FRMD4A G6PD GAL GIT1 GRIN2B HSPB1 IFNGR2 ITPR2 KCNJ8 LEF1 MAGED1 MDK MSH2 MT-CO2 MT-ND1 MT-ND3 NDUFA1 NDUFA11 NDUFA12 NDUFAB1 NDUFB1 NDUFB11 NDUFB2 NDUFB8 NDUFS3 NDUFV1 NKD1 NME2 P4HB PARL PHLDB2 PITX2 PLCB1 PMPCB PPIF PSMB1 PSMB10 PXN RBP4 RPL10A RPLP0 RPS10 RYK SCARB2 SCN8A SLC12A4 SLC12A7 SLC1A5 SLC25A20 SLC25A22 SLC29A1 SLC2A3 SLC35C1 SLC35F6 SLC39A1 SLC3A2 SLC41A3 SLC44A2 SLC4A2 SLC5A9 SLC7A5 SLC9A6 SLCO4A1 SNTB2 SORBS3 SORT1 STEAP1 STEAP3 TAP2 TBX2 TCF4 TIMM23 TLE4 TMEM109 TRIP6 TSPAN4 TSPAN9 UQCRC1 VDAC3 ZDHHC7 ZFAND2B

Column: 41598_2023_47997_MOESM2_ESM.xlsx-Functional_enrichment-Unnamed_17
Caption: We performed mRNASeq analysis of LHFPL3-A**S2**  Supplementary Information 2
Genes (30): ADAM23 ANK3 B4GALT1 BSG CCNE1 CCT8 CDH11 CDH3 CDK2 CTNNB1 EEF2 EMD FBLN1 FGFR1 GRIN2B HCFC1 LAMB2 NPTN P4HB PCMT1 PFKP PHLDB2 PLPP3 PTPRM PXN SCRIB SIRPA SLC3A2 TGFBI TSPAN4

Column: 41598_2023_47997_MOESM2_ESM.xlsx-Functional_enrichment-Unnamed_19
Caption: We performed mRNASeq analysis of LHFPL3-A**S2**  Supplementary Information 2
Genes (32): ADAM23 AGT ANK3 B4GALT1 BSG CCNE1 CCT8 CDH11 CDH3 CDK2 CTNNB1 EEF2 EMD FBLN1 FGFR1 GRIN2B HCFC1 LAMB2 MDK NPTN P4HB PCMT1 PFKP PHLDB2 PLPP3 PTPRM PXN SCRIB SIRPA SLC3A2 TGFBI TSPAN4

Column: 41598_2023_47997_MOESM2_ESM.xlsx-Functional_enrichment-Unnamed_20
Caption: We performed mRNASeq analysis of LHFPL3-A**S2**  Supplementary Information 2
Genes (20): AGT B4GALT1 BMP4 BMP7 CTNNB1 DAG1 DDR1 ETV5 FGFR1 LEF1 MAGED1 MDK MSX2 MYCN PITX2 PLXNA1 PXN SEMA3A ST14 WT1

Column: 41598_2023_47997_MOESM2_ESM.xlsx-Functional_enrichment-Unnamed_23; 41598_2023_47997_MOESM2_ESM.xlsx-Functional_enrichment-Unnamed_25
Caption: We performed mRNASeq analysis of LHFPL3-A**S2**  Supplementary Information 2
Genes (40): ANK3 ARPC1B B4GALT1 BSG CAV2 CDH11 CDH3 CLDN4 CLMP CTNNB1 DAG1 FGFR4 FGFRL1 FHOD1 FLOT2 FRMD4A FRMD4B GIT1 HSPB1 LSR MYLK NME2 P4HB PHLDB2 PLPP3 PODXL PTPRM PXN RPL10A RPLP0 RPS10 SCARB2 SCRIB SLC4A2 SNTB2 SORBS3 STEAP1 TRIP6 TSPAN4 TSPAN9

Column: 41598_2023_47997_MOESM2_ESM.xlsx-Functional_enrichment-Unnamed_29; 41598_2023_47997_MOESM2_ESM.xlsx-Functional_enrichment-Unnamed_31
Caption: We performed mRNASeq analysis of LHFPL3-A**S2**  Supplementary Information 2
Genes (21): ANK3 B4GALT1 BSG CLDN4 CTNNB1 DAG1 DDR1 FLOT2 MYO1D PCMT1 PHLDB2 PLPP3 RAB17 SCRIB SLC1A5 SLC29A1 SLC3A2 SLC4A2 SLC7A5 ST14 TFRC

Column: 41598_2023_47997_MOESM2_ESM.xlsx-Functional_enrichment-Unnamed_35; 41598_2023_47997_MOESM2_ESM.xlsx-Functional_enrichment-Unnamed_37
Caption: We performed mRNASeq analysis of LHFPL3-A**S2**  Supplementary Information 2
Genes (42): AMFR ASPNAT BCAP31 BSG CDIPT CYB5R1 DAD1 EMC4 EMC8 EMD ESYT1 HACL2 IFNGR2 ITPR2 LMF2 MBOAT7 MGST3 MYRF PDCD6 PGAP3 PLOD1 PLPP3 RHBDD2 RHBDF2 RHEB RPL11 RTCB SCAP SCARB2 SLC39A1 SLC9A6 SORT1 SPCS1 SRPRB TAP2 TEX264 TMED9 TMEM109 UBAC2 UCHL1 ZFAND2B ZFYVE27

Column: 41598_2023_47997_MOESM1_ESM.xlsx-470_co_Exp_LHFPL3-as2-Dataset_S1_co-expression_with_LHFPL3-AS1
Caption: 78. LHFPL3-AS2 (TPM) values are shown. (E,F) LHFPL3-AS2 log2(TPM) significantly correlates with the calprotectin **S1**  Supplementary Information 1
Genes (410): A1CF ABCB1 ABCC2 ABCC6 ABCD3 ABCG2 ABHD6 ABLIM2 ABO ACADM ACBD4 ACE ACE2 ACOT11 ACOX1 ACOX2 ACSL5 ACSS1 ACVR2A ADAMDEC1 ADAMTSL5 ADH6 ADPRHL1 ADRB1 AGR3 AKAP19 AKR1B10 ALDH18A1 ANKS4B APOB ARG2 ARHGDIG ASAH2 ASPA ASTE1 ATP1A1 ATXN7L1 B3GALT5 B4GALT6 BCHE BCL2L10 BDH2 BEND7 BMP3 BPHL BTNL8 C1orf116 C2CD2L C9orf40 CA13 CA3 CAMK2N1 CAPN13 CAPN9 CASZ1 CATSPERG CCR9 CD163L1 CD207 CD2AP CD8B CDC14A CDCA3 CDH17 CDHR1 CDHR3 CDHR5 CDKN2B CDS1 CENPV CES2 CFDP1 CHDH CHMP4C CHN2 CHP2 CHPT1 CHRNA7 CHST5 CISD1 CKMT2 CLEC4F CLRN3 CMBL CNKSR3 COBL COL2A1 CXADR CXXC4 CYBRD1 CYP2B6 CYP2C18 CYP2C9 CYP2J2 CYP2U1 CYP3A5 CYP4F12 CYP4F2 CYP4V2 CYS1 DAB1 DACT2 DDC DEFB131A DEGS2 DEPDC7 DERA DHRS11 DNMBP DOLPP1 DORIP1 DPP4 ECI2 EDN2 EDN3 EEIG1 EIF4EBP2 ENPEP ENPP3 ENTPD5 EPB41L4B EPCAM EPHX2 ERBB2 ERBB3 ETFDH EVPL EXOC6B EZR F10 FADS6 FAM161B FAM3C FAM47E-STBD1 FGFR3 FLVCR1 FLVCR2 FMO4 FMO5 FRK FRMD3 FZD5 GATA6 GATM GCNT2 GCNT4 GDA GDPD1 GFRA2 GGT1 GIPC2 GJB1 GLP2R GLYCTK GNA11 GNG12 GNG13 GNG4 GOLIM4 GP2 GPA33 GPD1L GPR160 GPRIN2 GRAMD1B GRAMD1C GRIA4 GSTM4 GUCY2C HAAO HACL1 HCN3 HEATR4 HEPH HHLA2 HNF1A HNF4A HNF4G HOOK2 HPGD HSD17B11 HSD17B2 HSD3B1 HYKK IGSF3 IL17RE ING2 INPP5J INSR IRF6 ISX ITPKA IYD KBTBD11 KCNH6 KCNJ13 KCNJ3 KCNK5 KIF12 KLC4 KLF5 KLK1 KLKB1 KLRB1 LEAP2 LIPE LMO7 LRRC19 LRRC28 LRRC75A MACC1 MAF MALL MAOA MAP7D2 MARVELD2 MARVELD3 MATN2 MCUR1 MEP1A MEP1B MGAM MGAT4B MGST3 MIA2 MLXIPL MOGAT2 MOGAT3 MRO MS4A8 MUC17 MYO1A MYO5B MYORG MYZAP NAAA NAT2 NAT8 NBEAL1 NBPF1 NCKAP5 NGEF NHSL1 NPY NSMF NTS OAT OCLN OIT3 OTC OTOP2 OVOL2 OXER1 P2RY1 P2RY4 PALS1 PANK1 PAPSS2 PAQR5 PBLD PCK1 PCK2 PCSK5 PDCD4 PDK2 PDZD7 PDZK1 PEBP1 PEX11A PFN2 PGRMC1 PGRMC2 PHETA1 PHLPP2 PHYHIPL PIWIL2 PLA2R1 PLEKHG6 PLXNA2 PON3 POU2F3 PRAG1 PREPL PRKAB2 PRKCZ PRKG2 PRLR PRODH PROM1 PRXL2A PTPN3 PTPRF PTPRR PXMP2 QPRT RAB3IP RAPGEFL1 RAVER2 RDH5 RETSAT RGS11 RHBDL1 RHOU RIPK4 RMDN2 RMND1 RNF128 RRAS2 RUNDC3B SCAMP5 SCAPER SCIN SCN4B SCTR SEC16B SELENOP SEMA3G SEMA4G SEPHS2 SETD9 SFXN3 SI SLC10A2 SLC13A1 SLC17A4 SLC17A8 SLC19A3 SLC1A1 SLC1A7 SLC22A23 SLC22A5 SLC23A1 SLC25A15 SLC25A23 SLC25A34 SLC25A48 SLC26A3 SLC28A2 SLC2A2 SLC2A5 SLC30A4 SLC35G1 SLC36A1 SLC37A4 SLC3A1 SLC46A3 SLC51A SLC51B SLC5A1 SLC5A11 SLC5A12 SLC67A2 SLC6A20 SLC6A4 SLC7A7 SMPD3 SMPDL3A SOWAHA SOX6 SPINT1 SSTR1 STRADB SULT2A1 SUSD2 TDP2 TESK2 THRB THSD4 TINAG TKFC TLCD4 TLDC2 TMEM117 TMEM231 TMEM236 TMEM25 TMEM252 TMEM41A TMEM52 TMEM63C TMEM98 TMIGD1 TMIGD2 TNNC2 TNNI1 TOR1AIP2 TPRG1L TRHDE TRIM36 TRPM5 TRPM6 TSHZ1 TSPAN12 TTC36 TUBAL3 UGT1A10 UGT2A3 UGT2B7 UNC93A USH1C USP2 VIL1 VSIG10 WIPF3 WNK2 WNT3 XYLB ZNF57 ZNF91 ZSWIM5

Column: 41598_2023_47997_MOESM1_ESM.xlsx-Functional_Enrichment-Unnamed_13; 41598_2023_47997_MOESM1_ESM.xlsx-Functional_Enrichment-Unnamed_15
Caption: 78. LHFPL3-AS2 (TPM) values are shown. (E,F) LHFPL3-AS2 log2(TPM) significantly correlates with the calprotectin **S1**  Supplementary Information 1
Genes (65): ABCB1 ABCC2 ABCC6 ABCD3 ABCG2 APOB ATP1A1 C2CD2L CDH17 CHRNA7 FLVCR1 FLVCR2 GJB1 GPD1L GRAMD1B GRAMD1C GRIA4 HCN3 KCNH6 KCNJ13 KCNJ3 KCNK5 NAT2 NPY OTOP2 PGRMC2 PRKCZ PTPN3 SCN4B SFXN3 SLC10A2 SLC13A1 SLC17A4 SLC17A8 SLC19A3 SLC1A1 SLC1A7 SLC22A23 SLC22A5 SLC23A1 SLC25A15 SLC25A23 SLC25A48 SLC26A3 SLC28A2 SLC2A2 SLC2A5 SLC30A4 SLC36A1 SLC37A4 SLC3A1 SLC46A3 SLC51A SLC51B SLC5A1 SLC5A11 SLC5A12 SLC67A2 SLC6A20 SLC6A4 SLC7A7 TMEM63C TRPM5 TRPM6 WNK2

Column: 41598_2023_47997_MOESM1_ESM.xlsx-Functional_Enrichment-Unnamed_19; 41598_2023_47997_MOESM1_ESM.xlsx-Functional_Enrichment-Unnamed_21
Caption: 78. LHFPL3-AS2 (TPM) values are shown. (E,F) LHFPL3-AS2 log2(TPM) significantly correlates with the calprotectin **S1**  Supplementary Information 1
Genes (78): ABCD3 ABHD6 ABO ACADM ACOT11 ACOX1 ACOX2 ACSL5 ACSS1 ADH6 AKR1B10 APOB ASAH2 ATP1A1 B4GALT6 BDH2 CDS1 CES2 CHPT1 CYP2B6 CYP2C18 CYP2C9 CYP2J2 CYP2U1 CYP3A5 CYP4F12 CYP4F2 CYP4V2 DEGS2 DHRS11 DOLPP1 ECI2 EDN2 EPHX2 ETFDH FADS6 FGFR3 FMO5 GATA6 GDPD1 GGT1 GPD1L GSTM4 HACL1 HNF1A HNF4A HPGD HSD17B11 HSD17B2 HSD3B1 INPP5J ISX ITPKA KLK1 LIPE MGST3 MLXIPL MOGAT2 MOGAT3 NAAA PCK1 PCK2 PDK2 PEX11A PON3 PRKAB2 PRLR RDH5 RETSAT SCTR SLC10A2 SLC37A4 SMPD3 SMPDL3A SULT2A1 THRB UGT1A10 UGT2B7

Column: 41598_2023_47997_MOESM1_ESM.xlsx-Functional_Enrichment-Unnamed_25; 41598_2023_47997_MOESM1_ESM.xlsx-Functional_Enrichment-Unnamed_27
Caption: 78. LHFPL3-AS2 (TPM) values are shown. (E,F) LHFPL3-AS2 log2(TPM) significantly correlates with the calprotectin **S1**  Supplementary Information 1
Genes (55): ABCB1 ABCC2 ABCC6 ABCG2 ACE2 ASAH2 ATP1A1 C2CD2L CDHR5 CHRNA7 CNKSR3 CYP4F12 CYP4F2 DAB1 DPP4 ENPEP ENPP3 EPB41L4B EPCAM ERBB2 ERBB3 EZR GP2 KLK1 LMO7 MARVELD2 MGAM MUC17 MYO1A MYO5B OCLN P2RY1 P2RY4 PDZK1 PEBP1 PRKAB2 PRKCZ PRKG2 PROM1 SI SLC10A2 SLC17A4 SLC1A1 SLC22A5 SLC23A1 SLC26A3 SLC2A2 SLC2A5 SLC3A1 SLC5A1 SLC5A11 SLC5A12 SLC6A20 TRPM6 USH1C

Column: 41598_2023_47997_MOESM1_ESM.xlsx-Functional_Enrichment-Unnamed_31; 41598_2023_47997_MOESM1_ESM.xlsx-Functional_Enrichment-Unnamed_33
Caption: 78. LHFPL3-AS2 (TPM) values are shown. (E,F) LHFPL3-AS2 log2(TPM) significantly correlates with the calprotectin **S1**  Supplementary Information 1
Genes (28): ABCB1 ABCC2 ABCG2 ACE ACE2 ANKS4B CDHR5 CYBRD1 DAB1 ENPEP EZR MYO1A MYO5B PDZK1 PROM1 SCIN SI SLC22A5 SLC23A1 SLC26A3 SLC28A2 SLC2A2 SLC3A1 SLC5A1 SLC6A20 TRPM6 USH1C VIL1

Column: 41598_2023_47997_MOESM1_ESM.xlsx-Functional_Enrichment-Unnamed_37; 41598_2023_47997_MOESM1_ESM.xlsx-Functional_Enrichment-Unnamed_39
Caption: 78. LHFPL3-AS2 (TPM) values are shown. (E,F) LHFPL3-AS2 log2(TPM) significantly correlates with the calprotectin **S1**  Supplementary Information 1
Genes (32): ABCB1 ABCC2 ABCG2 ACE ACE2 ANKS4B CDHR5 CYBRD1 DAB1 ENPEP ERBB2 EZR MUC17 MYO1A MYO5B PDZK1 PLEKHG6 PROM1 SCIN SI SLC10A2 SLC22A5 SLC23A1 SLC26A3 SLC28A2 SLC2A2 SLC3A1 SLC5A1 SLC6A20 TRPM6 USH1C VIL1

Column: 41598_2023_47997_MOESM1_ESM.xlsx-Functional_Enrichment-Unnamed_43; 41598_2023_47997_MOESM1_ESM.xlsx-Functional_Enrichment-Unnamed_45
Caption: 78. LHFPL3-AS2 (TPM) values are shown. (E,F) LHFPL3-AS2 log2(TPM) significantly correlates with the calprotectin **S1**  Supplementary Information 1
Genes (30): ABCB1 ABCC2 ABCG2 ACE ACE2 ANKS4B CDC14A CDHR5 CYBRD1 DAB1 ENPEP EZR MYO1A MYO5B PDZD7 PDZK1 PROM1 SCIN SI SLC22A5 SLC23A1 SLC26A3 SLC28A2 SLC2A2 SLC3A1 SLC5A1 SLC6A20 TRPM6 USH1C VIL1

Column: 41598_2023_47997_MOESM1_ESM.xlsx-Functional_Enrichment-Unnamed_49; 41598_2023_47997_MOESM1_ESM.xlsx-Functional_Enrichment-Unnamed_51
Caption: 78. LHFPL3-AS2 (TPM) values are shown. (E,F) LHFPL3-AS2 log2(TPM) significantly correlates with the calprotectin **S1**  Supplementary Information 1
Genes (22): ABCC6 ACE ATP1A1 CDH17 CXADR EPCAM ERBB2 ERBB3 EZR HEPH HPGD MARVELD2 MYO1A P2RY1 P2RY4 SLC22A5 SLC23A1 SLC2A2 SLC51A SLC51B SLC5A1 SLC7A7

Column: 41598_2023_47997_MOESM1_ESM.xlsx-Functional_Enrichment-Unnamed_55; 41598_2023_47997_MOESM1_ESM.xlsx-Functional_Enrichment-Unnamed_57
Caption: 78. LHFPL3-AS2 (TPM) values are shown. (E,F) LHFPL3-AS2 log2(TPM) significantly correlates with the calprotectin **S1**  Supplementary Information 1
Genes (6): ABCD3 ACOX1 ACOX2 ECI2 EPHX2 HACL1

Column: 41598_2023_47997_MOESM1_ESM.xlsx-Functional_Enrichment-Unnamed_61; 41598_2023_47997_MOESM1_ESM.xlsx-Functional_Enrichment-Unnamed_63
Caption: 78. LHFPL3-AS2 (TPM) values are shown. (E,F) LHFPL3-AS2 log2(TPM) significantly correlates with the calprotectin **S1**  Supplementary Information 1
Genes (43): ABCC6 ACSL5 ANKS4B APOB ASAH2 C2CD2L CDS1 CHPT1 CYP2B6 CYP2C18 CYP2C9 CYP2J2 CYP2U1 CYP3A5 CYP4F12 CYP4F2 CYP4V2 DEGS2 DOLPP1 FMO4 FMO5 GDPD1 GJB1 GRAMD1B GRAMD1C GUCY2C HSD17B2 HSD3B1 MGST3 MOGAT2 MOGAT3 NAT8 PGRMC1 RDH5 RETSAT SEC16B SLC35G1 SLC37A4 SLC51A TMEM98 TOR1AIP2 UGT1A10 UGT2B7

Column: 41598_2023_47997_MOESM1_ESM.xlsx-Functional_Enrichment-Unnamed_67; 41598_2023_47997_MOESM1_ESM.xlsx-Functional_Enrichment-Unnamed_69
Caption: 78. LHFPL3-AS2 (TPM) values are shown. (E,F) LHFPL3-AS2 log2(TPM) significantly correlates with the calprotectin **S1**  Supplementary Information 1
Genes (65): ABO ACADM ACOX1 ACOX2 ACSL5 ACSS1 ADH6 AKR1B10 ALDH18A1 ARG2 ASAH2 ASPA B3GALT5 B4GALT6 BDH2 CDS1 CHDH CHPT1 CKMT2 CMBL CYP2B6 CYP2C18 CYP2C9 CYP2J2 CYP2U1 CYP3A5 CYP4F2 DDC DEGS2 ENPP3 EPHX2 GATM GCNT2 GCNT4 GDA GGT1 GLYCTK HAAO HSD17B2 HSD3B1 HYKK INPP5J ITPKA MAOA MGAM MGAT4B MOGAT3 NAT2 OAT OTC PANK1 PAPSS2 PCK1 PCK2 PON3 PRODH QPRT SEPHS2 SI SMPD3 TKFC UGT1A10 UGT2A3 UGT2B7 XYLB
